Paper: PMC10772041
Gene lists read by software from the paper's tables and supplementary files (Rummagene). Names were converted to human gene symbols, whatever the organism studied; row order is not kept.

Column: stroke_twas_supp_tables_revision_ddad174.xlsx-Table_S1-Table_S1_Results_of_the_TWAS_from_multi-tissue_approach_using_FUSION
Caption: disequilibrium (LD) blocks [26] based on a per-panel Bonferroni correction threshold (Fig. 1A and **Supplementary Table S1**)  Click here for additional data file
Genes (65): ABHD17C ABO ACAD10 ALDH2 ANO1 ANXA3 ARHGAP1 ATXN2 BRAP C19orf38 CALHM3 CARF CDH13 CDK6 CDKN2A CDKN2B CENPQ CUX2 CYP4V2 DCHS2 DENND5A DRC3 EDEM2 ERGIC3 F11 FAM117B FES FOXF2 HECTD4 ICA1L LRCH1 MAPKAPK5 MEF2D MMP3 NAA25 NBEAL1 NTN5 PEX13 PLRG1 PMF1 POM121C PROCR PTK2 RASIP1 RNF43 RPH3A SCRN2 SEMA4A SEMA4D SH3PXD2A SLC25A44 SLC2A6 SLC44A2 SMARCA4 SNAPC4 SREBF1 SRFBP1 TIMM29 TOM1L2 TRPC4AP TSPOAP1 UBE2G1 VPS36 ZCCHC14 ZZEF1

Column: stroke_twas_supp_tables_revision_ddad174.xlsx-Table_S2-Table_S2_Results_of_the_spTWAS_from_multi-tissue_approach_using_FUSION
Caption: disequilibrium (LD) blocks [26] based on a per-panel Bonferroni correction threshold (Fig. 1A and **Supplementary Table S1**)  Click here for additional data file
Genes (64): ABO ACAD10 ADAMTSL2 ALDH2 AP1M2 ARMS2 ATXN2 C6orf62 CABCOCO1 CARF CARM1 CDKN1A CENPQ CEP192 COL4A1 COPZ1 CPNE1 CYP20A1 CYP4V2 DDB2 DENND3 DNM2 EIF6 ERP29 F11 FES FURIN GGT7 HARS1 HECTD4 HSD17B12 ICA1L ILF3 ITGAE KRIT1 LDLR MAPKAPK5 MMP24OS MMUT MYH7B NCBP3 NME7 PEX1 PLEKHA1 PMF1 PROCR QTRT1 RAD51C RAI1 SARDH SH2B3 SLC22A7 SLC25A44 SLC44A2 SMARCA4 SMG5 SPAG4 TLE5 TMEM116 TOM1L2 TRPC4AP TSPOAP1 UBXN11 YIPF2

Column: stroke_twas_supp_tables_revision_ddad174.xlsx-Table_S4-Table_S4_Results_of_the_PWAS_using_FUSION
Caption: disequilibrium (LD) blocks [26] based on a per-panel Bonferroni correction threshold (Fig. 1A and **Supplementary Table S1**)  Click here for additional data file
Genes (6): ABO ENGASE F11 MMP12 PTPN11 SH3BGRL3

Column: stroke_twas_supp_tables_revision_ddad174.xlsx-Table_S4-Unnamed_1
Caption: disequilibrium (LD) blocks [26] based on a per-panel Bonferroni correction threshold (Fig. 1A and **Supplementary Table S1**)  Click here for additional data file
Genes (5): ENGASE F11 ID1 MMP12 SH3BGRL3

Column: ddad174.nxml--Symbol
Caption: 10−5, and 5.03 × 10−5, respectively. The putative causal genes (PIP > 0.8) in **Table 1**  Putative causal genes/splicing site/proteins from TWAS/spTWAS/PWAS (PIP > 0.8)PLRG1RP11-380D23.1FOXF2CDKN2AANO1MAPKAPK5-AS1F11MMP12ENGASE
Genes (7): ANO1 CDKN2A ENGASE F11 FOXF2 MMP12 PLRG1
